Paper: PMC5896562 (part 58 of 67)
Gene lists read by software from the paper's tables and supplementary files (Rummagene). Names were converted to human gene symbols, whatever the organism studied; row order is not kept.

Column: NIHMS882515-supplement-Supp_Table_4.xlsx-GSEA_Genesets_Analyzed-Unnamed_240
Caption: to annotate differentially enriched biological pathways (Fig. 2b, c, Extended Data Fig. 4, and **Supplementary Table 4a–f**)
Genes (267): AATF, ABAT, ABCD1, ABI1, ACAN, ACIN1, ACSL1, ADAR, ADCY7, ADI1, ADK, ADSL, AHNAK2, AKAP1, AKT1, ANKRD40, ANLN, APC, APH1B, ARHGEF2, ARMC2, ASAH1, AVPI1, B3GALT2, BCL9, BCLAF1, BMP2, BMPR1B, BRI3BP, BTF3, CACNB3, CALCOCO1, CAPN7, CASP10, CCL18, CDH1, CDK14, CDK5RAP3, CDS1, CEBPG, CENPF, CENPQ, CEP170, CERS6, CGREF1, CHPT1, CMPK2, CNOT3, CNTROB, COL6A2, COPS5, CPT1A, CRB3, CREBBP, CRIM1, CTDP1, CTSB, CYTL1, DIPK1A, DNAJC22, DNHD1, DRAM2, DUSP1, DYNLT3, EDEM1, EFNA1, EMP1, ERAP1, ESPL1, FAF1, FAM13A, FBLN1, FBXO3, FEM1B, FKBP3, FKBP5, FN1, FOXD1, FRZB, FTO, GABRA2, GALNT3, GCDH, GCH1, GCHFR, GINS4, GK, GLRX, GLUD2, GNAS, GNS, GON7, H2AC13, H2AC20, HERC3, HIF1A, HINT2, HSCB, HSP90B1, ICAM2, IDH3G, IDI1, IFIT2, IRAK1, IRF1, ITGB3, ITPKA, JAG2, JAM3, JUND, KDM4B, KHDRBS3, KPNB1, KRT18, LATS2, LOXL2, LRFN4, LRP10, LRRC28, LSM5, LSS, LUC7L, LUZP1, MAD2L1, MAN2C1, MAPK1IP1L, MARCKSL1, MAZ, MCTP1, MEGF9, MIS12, MMADHC, MSMO1, MT1G, MT3, MXD4, MYD88, MYO10, NCSTN, NDUFB8, NECAP2, NHERF1, NME2, NPAS2, NPHP3, NR0B1, NRARP, NUP155, NUP58, ODC1, OGFOD1, OGG1, OSR1, PDCD10, PDCD6, PDE3B, PDGFA, PDK3, PDLIM5, PERP, PHB1, PIGM, PKM, PLA2G4A, PLEKHA4, PLK2, PM20D2, POLD2, PPARD, PPAT, PPIC, PPIF, PPM1B, PPM1D, PPP1R15A, PPP4C, PREX1, PRKAG1, PRKCE, PRPF4, PRPSAP1, PSMB3, PSMD1, PTGR1, PTPN12, RAB5IF, RABGAP1, RABGGTB, RAPGEF1, RBBP4, RBL1, RBPJ, RCAN1, RCAN3, RDH10, RGS19, RNASE4, RNASEH2B, RNF11, RNF144B, ROBO2, RPN1, RPP40, RPS2, RPS6KA4, RRM2, RRS1, SEC22B, SEPHS2, SIRT1, SLC17A5, SLC25A5, SLC35B2, SLC44A2, SLCO4A1, SLX9, SMARCA2, SNAPC1, SNTA1, SNX10, SOCS6, SRP19, SRPK2, SSBP2, STK39, STYX, SUCLG1, TAF10, TBC1D2B, TCEAL9, TERF2, THUMPD2, TIA1, TIGD1, TIMM10, TIMP3, TIPIN, TMEFF1, TNFSF12, TNPO3, TOP3A, TPM4, TPT1, TSC1, TSPAN13, TUBB, TUBB2A, TXNIP, U2AF1, UPF2, USP15, USP3, USP53, VARS1, VGLL3, WASL, WBP11, WDFY3, WDHD1, WNK3, XPO1, XRCC4, YY1, ZFP36L1, ZNF410, ZNF419, ZNF764

Column: NIHMS882515-supplement-Supp_Table_4.xlsx-GSEA_Genesets_Analyzed-Unnamed_241
Caption: to annotate differentially enriched biological pathways (Fig. 2b, c, Extended Data Fig. 4, and **Supplementary Table 4a–f**)
Genes (261): ABCE1, ABCF3, ACIN1, ACP1, ACSL3, ADH5, ADK, ALDOA, ANXA4, ARID4A, ARPC1B, ATP5MC2, ATP5MF, BAMBI, BARD1, BCL6, BDH2, BHLHE40, BPNT2, CA2, CALD1, CANT1, CAVIN1, CBL, CCDC174, CCDC85B, CCL18, CCNT1, CCSER2, CD164, CDC34, CENPM, CEP55, CEP72, CFAP20DC, CFL2, CHMP3, CHST10, CILK1, CIPC, CKAP5, CKS2, CLINT1, COL12A1, COL6A2, COLGALT1, CPSF1, CREB5, CTNS, CTSV, CYC1, CYTH1, DAPK3, DBR1, DENND2A, DOCK8, DUSP1, DVL2, ECD, ERCC6, ERLIN1, ESPN, ESYT2, FANCA, FARSB, FASN, FBL, FBXO7, FECH, FERMT2, FHOD3, FOXRED1, GAA, GABRA3, GALNT2, GDF11, GGPS1, GINS2, GLRX, GM2A, GMDS, GNG4, GPX3, GRB10, GRK5, GSS, GSTA4, H1-0, H2AC13, HS1BP3, HSD17B4, HSF4, HSPA9, HYOU1, ID3, ILF3, INCENP, ING4, IRF9, JKAMP, JMJD8, KALRN, KAT8, KIF2A, KIF4A, KLF7, KPNA2, LARP6, LBR, LEPR, LGALS3, LIMS1, LRP4, LRRC59, LSM14A, LTBP1, MAP3K13, MAP4K2, MAPK9, MAPRE1, MBLAC2, MBP, MCCC2, MGLL, MMD, MMUT, MPZ, MPZL1, MRPS18A, MSANTD3, MX1, NAGPA, NAP1L1, NCOA2, NDUFV2, NEU1, NF2, NFKBIA, NFKBIL1, NFYC, NHERF1, NIBAN1, NIPA2, NRP1, NUAK1, NUCLEOLIN, NUP88, OARD1, OBSL1, ODR4, OGFOD2, ORC6, OTUB2, OXSR1, PAK2, PAM16, PC, PCNT, PDE3B, PEX1, PEX26, PI4K2A, PINK1, PLAAT3, PLCE1, PLEKHF2, PMF1, PNMA1, PORCN, PPAT, PPM1A, PPP3R1, PPP4R3B, PRKAA1, PRKRIP1, PRPF4, PSMA2, PSMD10, PSMD2, PTK2, PUDP, R3HDM1, RAD51AP1, RAD9A, RBBP4, RBBP8, RBL2, RBM14, RFC3, RFLNA, RGS10, RHOU, RIPK2, RPP30, RPRD1A, RPS3, RRP1B, S100A10, SACK1D, SART3, SC5D, SCP2, SDC4, SEC22C, SEMA5A, SERPINF1, SETD3, SH3BGRL3, SLC4A11, SLC7A6, SLCO5A1, SMAD3, SMAD4, SMPD1, SNAP29, SND1, SNRPD3, SOD1, SON, SPATA6, SPIRE1, SPRY1, SUB1, SUPT5H, TARS1, TCF4, TFAP4, TGS1, THAP11, TIAM1, TMED10, TMPO, TNFRSF14, TNS2, TP53INP1, TRAIP, TRIM5, TRIP10, TROAP, TSPAN31, TSPAN7, TSPYL4, TUBGCP2, TYMS, UNC80, USP46, USP9X, UTP18, VWF, WBP2, XPO1, XYLT1, YES1, YIPF6, ZNF101, ZNF112, ZNF266, ZNF396, ZNF552, ZSCAN21, ZW10

Column: NIHMS882515-supplement-Supp_Table_4.xlsx-GSEA_Genesets_Analyzed-Unnamed_242
Caption: to annotate differentially enriched biological pathways (Fig. 2b, c, Extended Data Fig. 4, and **Supplementary Table 4a–f**)
Genes (252): ACER3, ACO1, ACOT13, ACOT2, ACSL1, ACVR1, AK4, AKAP12, ALDH3A2, ANAPC11, ANG, ANXA2, AP4M1, APOBEC3B, APOO, ARL13B, ATP1B1, ATP7A, B4GALNT1, BAG2, BCAR1, BLTP3B, BRAT1, CA2, CABLES2, CALR, CANX, CAPS, CCN2, CCNB2, CCND1, CCNT1, CCS, CDC20, CDC42EP4, CDK5, CEBPG, CENPW, CEP76, CFAP44, CHCHD10, CHCHD7, CHD4, CHMP1B, CLIC1, CNIH4, CNN2, CNTNAP4, COPA, CPE, CPT1A, CREB5, CREBL2, CTSA, CUL4A, CYBB, DCXR, DDR2, DGKE, DHFR, DMXL2, DNAJB1, DNAJB6, DNAJC15, DPP3, DSCC1, DUSP22, DUSP5, DVL3, EBNA1BP2, EGLN1, EIF4E, EPB41L2, ERAP1, EVPL, EWSR1, EZH2, FABP5, FANCG, FERMT2, FEZ1, FTH1, FYCO1, FZD1, GCSH, GIPC1, GK, GLS, GLUL, GSR, GSTZ1, HCCS, HERPUD2, HMGB2, HMMR, HNRNPUL1, HSD17B4, HSP90B1, HSPA5, ID2, IFIT1, IFITM3, IFNAR2, IGFBP5, IKBKB, IMPDH1, INPPL1, INSIG1, INTS15, INTS9, IRF9, KAT2A, KCNN4, KHDRBS1, KIF23, KLC1, KLF4, KLF9, LAMA2, LAMB1, LARGE2, LAYN, LIMA1, LMNA, LPAR1, LRIG1, LSG1, LUZP1, LYPD3, MAGEB2, MALT1, MAP2K1, MAP2K4, MAP3K10, MAP3K12, MB21D2, MED28, MED30, METRN, MFSD11, MITD1, MPP1, MRPL13, MRPL41, MTHFD1, MTUS1, MUS81, MX1, MYADM, MYD88, NCAPD2, NF2, NFATC2, NFATC4, NFKB1, NHERF2, NKX6-1, NME4, NOP56, NPAS2, NR2C2, NSD3, NUDT21, NUP37, NUP62, NUP93, ORC5, OSBPL8, P3H4, P4HA1, PCSK6, PDF, PHF2, PHLPP2, PLEKHG2, PLS1, PMEL, POU4F1, PPIH, PPIP5K2, PPP1R14B, PPP1R9B, PRKX, PRPSAP2, PSMA3, PSMC3IP, PSMD3, PSMG1, PTGDS, PTK2, RAB38, RBBP7, RBM15B, RICTOR, RPS3A, RRM2, RUNX1, RYBP, SCP2, SDC2, SDC4, SDHC, SEC23B, SEPHS2, SERP1, SGCB, SLC25A3, SLC2A1, SLC2A8, SLC36A1, SLC5A6, SLF1, SMIM19, SNN, SOCS2, SPATA18, SRPK2, SRSF3, SSBP1, SSBP4, STC2, STUB1, SUFU, TGFB2, THOC2, TIMM13, TMEM186, TMEM35B, TMEM41A, TNFRSF12A, TNIP2, TONSL, TOP2B, TPM3, TPP1, TRAFD1, TRIM38, TRIP12, TROAP, TSC22D3, TSG101, TSPAN9, TTF1, TTI1, TUBGCP4, UBXN2B, UCP2, VXN, WNK2, WWTR1, ZMAT3, ZNF212

Column: NIHMS882515-supplement-Supp_Table_4.xlsx-GSEA_Genesets_Analyzed-Unnamed_243
Caption: to annotate differentially enriched biological pathways (Fig. 2b, c, Extended Data Fig. 4, and **Supplementary Table 4a–f**)
Genes (248): ACVR1B, ADD3, ADM, AEBP1, AFF4, AGPS, AKT1, AKT3, ANKRD36B, APOBEC3B, ARHGEF7, ASH2L, ASRGL1, ATF5, ATL2, ATP1B3, ATP5MC1, AURKA, BACH1, BAX, BCAT1, BCAT2, BCLAF1, BMP2, BTG1, BTN3A1, C9orf85, CACNA2D1, CACYBP, CALU, CAPZA2, CBX2, CCNB2, CDC5L, CDC6, CDH2, CDK2, CDK5RAP2, CDKN1A, CDV3, CELSR3, CENPO, CENPW, CFLAR, CHST15, CKS1B, CLK3, COG4, COMMD3, COMT, COQ2, COX6B1, COX7A2, CS, CTDP1, CTNNB1, CTNNBIP1, CUL4A, CYP2R1, DBF4, DBN1, DBP, DEK, DPF1, DTL, DTX4, DUS3L, DYNC1I1, DYSF, EFTUD2, EIF4A3, EMP1, ERAP2, ERCC1, ERCC3, EVC, EWSR1, FAM110C, FASTK, FDPS, FHL1, FICD, FOXF1, FZD2, GABPB1, GADD45A, GCLM, GHDC, GLT8D1, GNPTG, GNS, GPR146, GRSF1, GTF3C6, GYG2, HADHA, HJURP, HMBS, HMGB2, HMGN4, HSP90AA1, HSP90B1, HYI, IFFO2, IL17RA, INTS6, IPO9, ISCU, ISG15, ITSN1, JAK2, KATNAL2, KIF18A, KLF10, KLHL5, LAPTM5, LTB4R2, MADD, MAP3K11, MAPRE1, MCM4, MX1, NBR1, NCOA5, NDC1, NFE2L2, NFYB, NICN1, NKX3-1, NNT, NOC2L, NUP93, OGFRL1, OPN3, OSBPL6, OSTC, OTUD7B, OXSM, P2RX5, P4HA2, PAFAH1B1, PAX8, PCOLCE, PDGFRA, PDRG1, PEMT, PITHD1, PLPP3, POLR1E, PPARGC1B, PPP3CB, PRDX5, PSIP1, PSMD4, PSME4, PTPRK, PURA, RAB32, RAVER2, RBM19, RBMS2, RCAN1, RFC2, RFWD3, RGS5, RILP, RIOK2, RLIM, RMND1, RNASEH2A, RNASET2, RNFT2, RPL6, RPN1, RPS4X, SCG5, SCML1, SDC1, SDE2, SDHD, SELENOP, SERPINE2, SERTAD1, SESN1, SETDB1, SF3A2, SH3BGRL3, SHANK3, SLC27A1, SLC27A2, SLC2A10, SLC2A4, SLC2A8, SLC30A1, SLC35D2, SMAD3, SNRPG, SOCS2, SOD2, SP1, SPATS2, SRPK2, SRPRB, SRRM1, SUB1, SULT1A1, TACC3, TBL2, TCIRG1, TENT5A, TFRC, THAP11, TIMP3, TLN2, TM2D1, TMEM158, TNFSF12, TNFSF9, TOB1, TOR1B, TP53, TPD52, TRPS1, TSPAN31, TUBB, TUBGCP4, UBE2C, UBE2S, USP12, USP8, UXS1, VHL, VIM, VPS13B, VWF, WARS1, WDR4, XPNPEP3, XPOT, ZEB1, ZER1, ZFYVE16, ZNF277, ZNF362, ZNF613, ZNF804A, ZSWIM4, ZYX

Column: NIHMS882515-supplement-Supp_Table_4.xlsx-GSEA_Genesets_Analyzed-Unnamed_244
Caption: to annotate differentially enriched biological pathways (Fig. 2b, c, Extended Data Fig. 4, and **Supplementary Table 4a–f**)
Genes (249): AASS, ACSL1, ACVR1B, ACVR2A, AKAP9, ALX1, ANXA4, APEX1, APPBP2, ARFGAP3, ARHGAP21, ARHGAP39, ARHGEF1, ARHGEF2, ARRB1, ATP23, ATP2B1, ATP5MC3, ATP6V1G1, ATXN2, BABAM2, BAX, BET1, BEX1, BNIP3L, BTG1, BZW2, C1QTNF3, CAPZA1, CASP9, CBL, CBS, CCDC92, CCT2, CDC20, CDC42EP1, CDK4, CDK6, CDKN2A, CDKN3, CEBPB, CENPU, CHD3, CLASP2, CLCN3, CNIH2, COASY, COL25A1, CPNE3, CPXM1, CREB3L2, CSNK1G2, CTH, CUL4A, DBP, DCAF12, DDX23, DENND2B, DHFR, DIS3L, DTX4, DYNLT3, EGR1, EIF4H, EMP1, ENO1, ESRP1, FAM86B1, FANCA, FAR2, FARP2, FERMT2, FSCN1, FUT9, GPR146, GTF2H1, GTF3C5, H2AZ2, HDAC2, HERC1, HEY1, HIGD1A, HMGB2, HSBP1, HSD17B12, HSP90AA1, HSPA13, HSPA4, HTRA1, ID1, IFI30, IFIT2, IFT38, IGF1R, IKBKB, ING4, IPO5, IRF9, ITGA7, JUP, KARS1, KCNK5, KCTD12, KDM5C, KDM6B, KHDRBS1, KIAA0930, KMT2C, KRR1, KRT10, LANCL2, LBH, LDHA, LDHB, LIAS, LIMK2, LPCAT2, LPCAT3, LRRC59, LSS, LYPLAL1, MAGED1, MAML1, MAN1C1, MAP3K11, MAP3K13, MAP4, MAPRE2, MAST2, MED13L, MEF2C, MMP2, MOB3B, MPZL3, MRPL52, MRPS12, MSMO1, MT1X, MT2A, MTCL1, MTMR14, MYC, MYG1, NARF, NASP, NBEA, NCOA2, NCOR1, NF1, NFKB1, NFYA, NKX3-1, NME1, NOP56, NR4A3, NR6A1, NUMA1, NUMB, NUP58, NUSAP1, ORC3, P4HTM, PARP14, PCGF2, PDE8A, PDF, PDK3, PDLIM1, PGPEP1, PHLPP1, PINK1, PIP4K2B, PLK2, PNISR, POLDIP3, POLE, PPP4R2, PRR3, PSD3, PSMA3, PSMB2, PSMD5, RAB11A, RAB21, RABAC1, RBL1, RBM38, RFC3, RFX2, RHOF, RPL35, RPS5, RRAGD, SAP30BP, SDC4, SELENBP1, SFPQ, SIVA1, SLC1A5, SLC25A20, SLC27A4, SLC7A6, SMAD2, SMCHD1, SNRK, SNX2, SNX9, SOCS3, SORT1, SPHK1, SPINT1, SRCAP, SRI, SRPK2, ST3GAL5, STARD8, SYNM, TARDBP, THBS1, TNFAIP3, TNFRSF11A, TNS3, TOB1, TPP1, TRIM16, TRIM27, TRIM3, TRIM36, TSFM, TUBA4A, TUBB, TUBGCP3, TUFM, UBAP1, UBE2C, UBE2D1, UBE2D3, UBE2K, UBE2T, UGDH, USP39, USP7, YIPF2, ZMYM6, ZNF322, ZNF407, ZNF442, ZRANB2, ZSCAN29

Column: NIHMS882515-supplement-Supp_Table_4.xlsx-GSEA_Genesets_Analyzed-Unnamed_245
Caption: to annotate differentially enriched biological pathways (Fig. 2b, c, Extended Data Fig. 4, and **Supplementary Table 4a–f**)
Genes (254): ACAA1, ACACB, ACVR2A, ADA, ADAM9, AKR1B1, ALDH7A1, ALDOC, AMBRA1, AMMECR1, AMZ2, ANXA1, ARAP1, ARID1A, ATP6V0A1, ATP6V1A, B2M, BABAM2, BBOF1, BCL2, BCOR, BEX1, BMP8B, BORCS7, CABLES1, CALD1, CALU, CAPZA2, CASP8, CCN1, CCNO, CDC14A, CDC27, CDCA2, CDIP1, CENPE, CERK, CHD9, COL16A1, COL2A1, COL4A5, COMMD3, CREBBP, CRIM1, CTH, CUL9, CYB5B, CYBB, DAAM1, DCAF10, DDX5, DHX34, DIPK2A, DMRTA1, DNAJC9, DPH5, DPP3, DPP7, DPYSL3, DTL, DVL1, DYNC2I1, DYNLRB1, ECI1, EFNB2, EFTUD2, EIF2S3, EIF3F, ENG, ENO1, ERBB2, ESD, FAABTP, FAM3C, FUT8, GAK, GALT, GINS1, GPAM, GRHPR, GRK3, GSPT1, GSTK1, HCFC1, HECTD4, HEXB, HMGA1, HMGCR, HMGCS1, HNRNPA1, HNRNPLL, HOXD4, HRK, HYCC1, ID2, ID4, IDI1, IGF2BP2, IGFBP4, ILF3, IMPACT, KCNIP2, KCNN4, KIF2A, KPNA2, KTI12, LANCL1, LGR5, LIG1, LRIG1, LRRC1, LSR, LTA4H, MADD, MAP3K12, MED30, MIA, MIF4GD, MRE11, MRPL34, MRPL51, MSANTD2, MTHFS, MYH14, MYL6, MYO5B, N4BP1, NAA16, NAA50, NACA, NAGPA, NARS1, NCK2, NDUFC1, NEK7, NF2, NFIC, NPM1, NUP50, NUP85, OARD1, OGFOD2, PAK2, PANK3, PANX2, PCBP2, PCDH18, PCSK6, PCTP, PDK4, PEX12, PFDN1, PFKFB3, PGRMC1, PHF20L1, PHLPP1, PIMREG, PLAUR, PLOD2, PMAIP1, POLR1E, POLR2G, PPP1R12C, PPP1R13B, PPP6C, PRKAR1A, PRKD2, PSMD6, PSMD7, PTP4A1, RAB35, RAB3B, RABGGTA, RACGAP1, RBFOX1, RCN1, RFC4, RHBDD2, RHOB, RHOBTB3, RIF1, RNF20, RPS6, RPS6KA5, SASS6, SBF1, SCAF11, SCARB2, SEC61A1, SELL, SGTA, SLAIN1, SLC17A9, SLC25A39, SLC2A8, SLC44A1, SLC7A3, SLC8B1, SMC4, SMCO4, SNAP29, SNTB2, SORBS3, SPAG7, SPATS2L, SPECC1, SRCIN1, SREK1IP1, SRRM2, SRSF4, SSBP1, ST13, ST6GAL1, STC2, SUMO2, TFAM, TGDS, THBS3, TIMM23, TIMM50, TLK2, TMED10, TMED2, TMED4, TMEM33, TNFRSF1A, TNNI3, TNPO1, TOMM70, TOP2B, TRIM2, TRIM35, TRMT1, TRPC4AP, TSFM, UBE2G2, UBE2K, UBP1, UCK2, UMPS, UNC93B1, VCAN, VPS35, VRK3, XRCC5, XYLB, YAF2, YIPF4, ZBTB38, ZCRB1, ZFP36, ZNF24, ZNF556, ZRANB2

Column: NIHMS882515-supplement-Supp_Table_4.xlsx-GSEA_Genesets_Analyzed-Unnamed_246
Caption: to annotate differentially enriched biological pathways (Fig. 2b, c, Extended Data Fig. 4, and **Supplementary Table 4a–f**)
Genes (246): ABCF1, ABHD12, ABHD14A, ABHD3, AFF1, AGFG1, AKT1, ALDOA, ALKBH3, ANLN, ANXA6, APAF1, ARFIP2, ARHGAP20, ARMCX6, ASH1L, ASNS, ATF5, ATP13A5, ATP2C1, AVPI1, BAG4, BCAT1, BLZF1, BRIX1, C18orf32, C8orf33, CAPZA2, CCDC28A, CCDC39, CCHCR1, CCN1, CCNO, CD276, CD68, CDC42EP1, CDK10, CDK3, CDON, CDYL, CEBPG, CEP76, CGN, CHPF2, CHST2, CLCN7, COL15A1, CRNKL1, DAD1, DBP, DCK, DFFB, DGKB, DHCR24, DHODH, DLG1, DNM1L, DOCK11, DVL1, DYNC2H1, EGR2, ELOVL1, EMP2, ERBIN, ERF, ERO1A, ETFA, EVA1B, EXOC3, FBLN1, FBLN7, FGFR1, FOXK2, FRZB, FSCN1, FSTL1, GABARAPL1, GADD45G, GALK2, GCLM, GEMIN6, GEMIN7, GLRX, GPLD1, GRB10, H1-2, H3C1, HADHB, HELLS, HIVEP3, HOXA10, HOXD3, HRK, HSPA14, ICE1, ID1, ID3, IFNGR2, IFRD2, IFT122, IL4R, ING3, INSR, IRF4, JMJD1C, JUN, JUP, KAT7, KCNS3, KIF1C, KIF4A, LARP6, LEKR1, LGALS1, M6PR, MAML2, MAP3K11, MBTPS1, MCM10, MCM3AP, MCM5, MDP1, MED14, MRPL44, MRPS18C, MT1G, MYBL2, MYO9B, NBAS, NBPF10, NCKIPSD, NCOA2, NDC1, NDRG2, NFKB1, NFS1, NGRN, NINJ1, NIPAL3, NIPBL, NKX3-1, NONO, NOTCH2, NRXN1, NSMCE1, NUDT15, PCOLCE, PCSK7, PDLIM5, PGS1, PHACTR4, PHF20L1, PHF21A, PIK3R3, PKD1, PLAT, PNISR, PNP, POLI, POLR3G, POM121, PPOX, PPP1R13B, PPP1R18, PPP1R3C, PPP3CA, PRR13, PSMB4, PSMD8, PTMA, PTPRJ, PURA, RAB12, RAF1, RBBP8, RECK, RECQL4, RETSAT, RFC5, RGL1, RGMB, RMI1, RNF115, RNMT, ROPN1B, RPL34, RPS19, RPS7, RRAS2, SCAND1, SCYL2, SEPHS2, SGK3, SHCBP1, SIAH1, SLC20A2, SLC25A53, SLC4A7, SMAD7, SMARCC1, SMCO4, SMURF1, SOD2, SPATA18, SPG21, SRPX, ST3GAL5, STC2, STK4, STRN3, STX4, SULT1C4, SYF2, TFRC, TGS1, THAP4, TIMCC, TIMM17A, TM7SF3, TMEM33, TNFAIP3, TOB1, TOP2A, TPST1, TRAF2, TRAF5, TRIR, TST, TUBB2A, TUBB4B, TUBGCP6, TXNIP, UCHL3, UROS, VEGFA, WDR11, YRDC, YWHAQ, ZFAND3, ZFP36, ZNF184, ZNF219, ZNF292, ZNF35, ZNF606, ZNF652

Column: NIHMS882515-supplement-Supp_Table_4.xlsx-GSEA_Genesets_Analyzed-Unnamed_247
Caption: to annotate differentially enriched biological pathways (Fig. 2b, c, Extended Data Fig. 4, and **Supplementary Table 4a–f**)
Genes (256): AATF, ACAA2, ACD, ACP1, ACVR1B, ACVR2B, ADAR, AHR, ALKBH2, ANKRD36B, ANXA5, APAF1, ARHGEF40, ARL3, ARSJ, ASH2L, ATP11B, ATP5IF1, BAX, BBC3, BCKDHA, BCKDK, BKGD, BMP1, BRCA1, BRD4, BRSK1, BTBD3, BUB1B, C11orf24, CASP6, CASP7, CCND3, CDCA8, CHD2, CLEC16A, CMTM3, CPSF4, CPT1C, CTC1, CTDSP1, CTNNAL1, CTNND1, CTNS, DAB2, DCP1B, DCTN2, DCUN1D4, DENND5A, DMAC1, DMTF1, DNAH9, DSN1, DUSP6, EEF1A1, EID1, EIF3M, ENSA, EPB41L2, EPDR1, ERCC3, ERH, EXOC5, FANCC, FBXO28, FEZ1, FGFR3, FOXF1, FST, GADD45B, GAL3ST1, GBP1, GEM, GINS1, GLMN, GPC3, H3C4, H4C9, HADHA, HIRA, HLF, IFITM1, IGF2BP2, IRF2BPL, ITPK1, JADE3, JAG1, JRK, KCNN4, KDM6A, KLHDC2, LARP4, LDLRAD4, LIPA, LYAR, LYN, LYPLA1, LYSET, MAN1C1, MAP1B, MAP3K5, MELTF, MICU1, MIGA1, MKKS, MORN2, MPDZ, MT2A, MTCL1, MTREX, MUL1, MYO18A, NAMPT, NCKIPSD, NDN, NECAP2, NECTIN1, NELFE, NF1, NFATC2IP, NFIB, NHLRC3, NID1, NIFK, NQO2, NR3C2, NR4A1, NRP2, NSMCE4A, NUCLEOLIN, OSMR, P4HA2, PAFAH2, PAK1, PAPSS1, PARP14, PCDH18, PCYT1A, PDCD11, PDE4DIP, PDGFRA, PDK2, PGM2, PGM5, PINK1, PIP4K2A, PKMYT1, PLEKHJ1, PLK4, PLOD1, PLPBP, PLPP3, PLSCR3, PNISR, POFUT1, POLH, POLR2E, PPM1E, PPP2R1B, PRKAR1A, PRR14L, PSMD9, PSME4, PTGES3, PTGR1, PTPN9, PTPRD, PTPRK, PTPRM, PXYLP1, RAB12, RAB35, RABEPK, RAD51, RANBP2, RARB, RASAL2, RBMS1, RBP1, REEP5, REL, REV3L, RGR, RHOBTB3, RHOV, RNF11, RNF4, RPA1, RPA4, RPL27A, RPS8, SACK1D, SACS, SCHIP1, SDC2, SEC22A, SEL1L, SF1, SIRT2, SLC25A19, SLC2A4, SLMAP, SMAD4, SMG7, SMIM19, SMPD4, SNAP23, SNRPD3, SNX6, SOCS2, SOCS5, ST3GAL2, STARD3, STK4, STRN, STX16, STX7, SUMO1, TAF1, TAP1, TCF12, TESK2, TFRC, TIMM23, TIMM44, TJP2, TLE4, TMEM135, TMEM267, TMEM41A, TMEM97, TNPO3, TOP2A, TPST2, TRERF1, TRIAP1, TSC22D3, TTC1, TUBGCP5, TYK2, UBE2K, UNC93B1, USP8, VMA21, VOPP1, VPS35, VPS36, VPS45, WASHC2C, WASL, WDR43, ZFP2, ZFYVE26, ZNF254, ZNF398, ZNF667

Column: NIHMS882515-supplement-Supp_Table_4.xlsx-GSEA_Genesets_Analyzed-Unnamed_248
Caption: to annotate differentially enriched biological pathways (Fig. 2b, c, Extended Data Fig. 4, and **Supplementary Table 4a–f**)
Genes (245): ACACA, AGFG1, AHR, AIRIM, ANXA4, AP2S1, APBA2, APCDD1, APTX, ARHGAP1, ARL4D, ARPC1B, ATP11B, ATP11C, ATP5MG, ATP6V0E1, BNIP3L, C12orf75, CAMTA1, CAPG, CARD10, CASD1, CBL, CCDC39, CD47, CDC20, CDCA5, CDK16, CENPT, CENPV, CHD1, CHMP2B, CHUK, CKS2, CLINT1, COL6A1, COMT, COX8A, CS, CTAG2, CUL1, CXCR4, DAP, DDX10, DEDD2, DLGAP4, DLGAP5, DLX1, DNAI3, DNTTIP2, DTX3L, DUSP14, DUSP3, EBP, EFNA1, EHF, ENC1, ENO1, EP400, ERRFI1, ETNK1, ETS2, EXOSC8, FERMT1, FIBP, FLVCR1, FOSB, FREM1, GLIS2, GLO1, GNA12, GNA13, GNL3, GNRH1, GPX1, GSE1, GTF3C2, H3C3, HES6, HIRA, HLA-E, HOXB13, HOXD8, HPRT1, HSPA6, HSPA9, ID4, IFITM1, IL12A, IL17RA, IMMP1L, INTS1, INTS9, KIF20A, KIT, KLF4, LGALS3, LIN37, LPCAT1, LRRFIP2, LZTFL1, MACIR, MAL, MAP2K3, MAPK6, MAST2, MBOAT2, MED13L, MED21, METTL2A, MFN2, MLLT3, MON2, MR1, MTHFD2, MYO18A, MYO5A, NAV2, NCAM1, NCAPH2, NCS1, NCSTN, NEDD9, NFKBIE, NIFK, NIN, NISCH, NIT1, NMT1, NOTCH4, NPAS2, NR2F2, ONECUT2, ORC2, OSGEPL1, PAIP2B, PCBD2, PDE4DIP, PDIA3, PDXK, PELO, PFAS, PGM2, PGRMC1, PIKFYVE, PKD2, PKP2, PLEC, PLOD2, PLPP1, PLXNB3, POLE, PPIL4, PRKAR2B, PRKD1, PRKD2, PSMD4, PSMG4, PTGDS, PTPRA, PYGM, RAB8B, RAP2C, RBM8A, RCN1, RFC1, RHOBTB1, RIOK3, RPA2, RPS14, RPS6KA5, RPS9, RRM1, RRP8, RRS1, RSL1D1, RYBP, SAC3D1, SAMD10, SART3, SCAMP1, SCAND1, SDCCAG8, SDF4, SEMA6A, SHC1, SHCBP1, SHOX2, SKA2, SKIL, SLC1A3, SLC25A1, SLC25A12, SLC35B2, SLC39A6, SLC67A1, SLC9A1, SMAD5, SMARCA2, SMURF1, SPTBN1, SPTBN2, SRGN, SRSF7, ST3GAL3, STEAP3, STK3, STK4, STOX2, STRBP, SUMO1, SYNCRIP, SYVN1, TAF6L, TCTN3, TEAD4, TFDP2, TGFA, TGFBR2, THRAP3, THUMPD1, TIAL1, TMCC1, TMEM250, TMEM43, TMEM8B, TMTC4, TPR, TSNAX, TSPAN13, TSPAN6, TYRO3, UBR5, UPP1, VDAC1, VHL, WARS2, WLS, YAF2, ZFAND5, ZFP3, ZNF503, ZNF614, ZNF93, ZSCAN12

Column: NIHMS882515-supplement-Supp_Table_4.xlsx-GSEA_Genesets_Analyzed-Unnamed_249
Caption: to annotate differentially enriched biological pathways (Fig. 2b, c, Extended Data Fig. 4, and **Supplementary Table 4a–f**)
Genes (245): ACOT9, ACSL3, ACVR2A, ALAS1, ALDH3A2, AMN1, ANAPC10, ANG, ANKRD28, AP4E1, APPL1, ASAH1, ASB7, ASPM, ATAD5, ATXN1, BAG1, BAK1, BLTP1, BRCA2, C11orf58, CARMIL3, CASP6, CBR3, CBX3, CCT8, CEBPG, CEP290, CEP57, CFL2, CHN2, CILK1, COPS5, COTL1, CRADD, CREB5, CSGALNACT2, CSNK2A1, CSTF3, CTR9, CTSV, CYBB, CYP27A1, DCTPP1, DDI2, DLG1, DLGAP5, DMD, DOCK1, ECI1, EEA1, EHMT2, EIF4B, ELK3, ELOVL5, ENOSF1, ESPL1, FAF1, FASN, FGFR1, FGL2, FOSL1, FRG1, GABBR1, GAD1, GALNT12, GDF10, GMFG, GP5, GPR137B, GPRC5B, GTF3C1, H3C6, HAS2, HASPIN, HFM1, HLA-E, HMGN1, HNRNPA3, HOXA10, HSPA2, HTT, ID3, IFI16, IL6R, INIP, INTS9, IRAK1, ISG20, JAZF1, KCNH2, KIF1B, KIF1C, KIFC1, KPNB1, LAMB1, LETM1, LMO4, LRCH3, LSS, LUM, MAP3K3, MAP4K2, MAPK4, MCM4, MDK, MDM4, ME3, MGAT4B, MIF, MLLT11, MLYCD, MMAA, MSL3, MTHFD1, MTIF3, MYLK, MYO10, NAB2, NACC2, NAMPT, NCOA1, NDRG1, NDUFA5, NFAT5, NIPSNAP1, NMRK1, NMT1, NOP56, NPDC1, NPM1, NQO2, NR2F2, NR4A3, NUP153, PAN3, PARP8, PAX8, PBK, PCMT1, PDAP1, PDXK, PDZRN3, PFKM, PHB1, PIAS1, PIGT, PKN2, PLK2, PLOD3, PLP2, PODXL2, POLD2, POLR1F, POLR2E, PPARGC1A, PPP1R9B, PREB, PREPL, PRPS1, PSMD10, PTPN3, PTPRM, RAB11FIP4, RAD52, RANGAP1, RAPH1, RDH13, RDH14, RGR, RHBDF2, RMND5B, ROBO3, RPA3, RPL15, RPL34, RPS10, RRBP1, SDCBP2, SDHAF1, SEC24B, SEC61A2, SERTAD2, SET, SIN3A, SIPA1L1, SKA1, SLC22A17, SLC25A32, SLC26A4, SLC27A4, SLC29A3, SLC2A11, SLC30A4, SLC44A1, SLC4A3, SLC7A3, SLIT2, SMAD3, SMARCA4, SMARCD3, SMIM20, SNURF, SQLE, SQSTM1, SRGN, SRSF2, STAT2, STK3, STMN1, TBC1D2B, TCP11L1, TFDP1, TFIP11, TIAL1, TIMM8A, TMEM106C, TMEM67, TMEM97, TNK1, TOM1L1, TPK1, TPP1, TPST1, TRDMT1, TRO, TRPS1, TSFM, TSPAN12, TSPAN3, TSPAN31, TSPYL2, TTC39A, UBE2E3, UBXN4, UQCRC1, USP16, WAC, WASHC4, WDR26, WIPF1, XBP1, ZBTB43, ZDHHC5, ZNF74

Column: NIHMS882515-supplement-Supp_Table_4.xlsx-GSEA_Genesets_Analyzed-Unnamed_250
Caption: to annotate differentially enriched biological pathways (Fig. 2b, c, Extended Data Fig. 4, and **Supplementary Table 4a–f**)
Genes (242): ABHD17A, ACAN, ACSF2, ADAMTS18, ADRB2, AHCYL2, AHR, AK3, AKT2, ALDH2, AMFR, ANO10, ANXA11, APAF1, ARCN1, ART3, ASPA, ATP2C1, ATP6AP1, ATP6V0E1, ATXN3, BARD1, BCL11A, BIRC2, BRIX1, BTG3, C19orf12, C21orf91, C5orf34, C6orf120, CARD10, CBX1, CCDC13, CCDC85B, CCND3, CD200, CDC25B, CDCA2, CDK9, CDKL5, CEP63, CHD2, CITED2, CKAP4, CLPTM1, CMTM6, COL6A2, COPA, CRAT, CREB1, CSE1L, CSNK1G2, CSTF3, DAZAP1, DBN1, DDA1, DDR1, DLG5, DSTYK, DUSP19, DUSP7, DYNC1LI2, EEA1, EEF1AKMT1, EHBP1L1, EIF3M, EIF5, ENPP2, ENSA, EXOSC7, FARS2, FLRT3, FN1, FOXC1, FUCA1, FXR1, FZD4, GAL, GASK1B, GBA1, GCH1, GEMIN7, GFER, GJA1, GLRX5, GLUD1, GMPR, GNB1, GNG12, GON4L, GPC1, GPD2, GPR52, GSTP1, GTF2B, H1-2, H3C11, HDAC9, HSP90B1, ICA1, ID3, IDH3B, IFI44, IFT27, INSR, INTS12, INTS7, IQCK, ITGA4, JAK2, JUN, KDM6B, KHK, KIAA1549L, KIF14, KLF10, KRTCAP2, LIMK2, LPGAT1, LPP, LUC7L3, LYN, MAGT1, MAP1S, MAP4K1, MAPT, MARCKS, MASTL, MCM6, MEAK7, MECOM, MED15, MED21, MOCS3, MYC, MYD88, MYL6B, NAA38, NBN, NCAPD2, NCK2, NDUFS7, NEDD4, NFATC2, NOP56, NR1H2, NSMCE1, NTAN1, PAFAH1B1, PDAP1, PDGFRA, PEPD, PGAM5, PLOD2, PMM2, PMS2, PNPO, POLR2I, POLR2L, PPARGC1A, PPP2R5E, PRKAA1, PRPF31, PRPF4, PRPSAP2, PRSS12, PSMD11, PSMD2, PTPRF, RAD51, RAD51C, RAP1A, RB1CC1, RBFOX2, RBKS, RBM5, RBM8A, RETSAT, RFC2, RIOK1, RMDN1, ROM1, RPL35, RPN1, RPS11, RPS15A, RPS27, RRP9, RRS1, RTN4, SAP18, SCPEP1, SEMA3B, SENP8, SF3B3, SHC1, SLC1A5, SLC25A10, SLC2A3, SLC44A1, SLC44A2, SLPI, SMAD2, SMARCA4, SMC6, SMPD1, SNAPC5, SNX14, SOCS2, SOCS6, SP100, SPG11, SREK1IP1, SSNA1, ST3GAL6, STAT2, STOX2, SURF2, TCF19, TIAL1, TIMP1, TM9SF3, TMED10, TMEM86A, TPM4, TRIB1, TSN, TUBB2A, UBA6, UFSP2, UGGT2, UPF3B, VCL, VPS45, WWP1, WWTR1, ZMYM6, ZNF23, ZNF26, ZNF430, ZW10, ZZEF1

Column: NIHMS882515-supplement-Supp_Table_4.xlsx-GSEA_Genesets_Analyzed-Unnamed_251
Caption: to annotate differentially enriched biological pathways (Fig. 2b, c, Extended Data Fig. 4, and **Supplementary Table 4a–f**)
Genes (239): ADAMTS18, AGO2, AGPAT1, AKAP8, AOC2, APLP2, ARG2, ARHGEF3, ARL17A, ARRDC4, ATF3, ATG4D, ATP6V1B1, AZI2, B3GNT5, BCL2L2, BLTP2, BMP2K, BTBD2, C11orf96, CALM1, CAMK2G, CCDC50, CCNK, CD47, CD81, CDC25B, CDCA4, CDK13, CENPF, CEP70, CES2, CGRRF1, CHD1, CHD4, CHSY3, CLTC, COG7, CRTC3, CSRNP1, CUL4A, CXCL16, CYFIP1, CYTL1, DDIT4, DDX46, DEPDC7, DGAT2, DMPK, DNAJB11, DZIP3, E2F1, E2F3, EBP, EGLN3, EMC10, EMP2, ERC1, ETV1, EXO5, FBXO28, FCHSD2, FEN1, FH, FIGNL1, FLVCR1, FOXJ3, FZD4, GANAB, GASK1B, GCLM, GGT7, GJB1, GOLT1B, GOSR2, GOT2, GPHN, GPRC5B, GSTM2, GSTZ1, GTF2B, GTF3C4, H3C8, HMGN5, HPF1, HUNK, IDH2, IL6R, IMPDH2, IRAK2, IRF4, ITPK1, ITPKB, IVNS1ABP, KHDRBS1, KIF16B, KIF1A, KLHL5, LGALS1, LIPG, LITAF, LOX, LPAR1, LPL, LRIG1, LRRN3, LUC7L3, MAGEA12, MAK16, MANF, MB21D2, MDFIC, MDH1, METTL15, MIF, MOB3A, MPPED2, MRPL49, MRPS28, MSI2, MYB, MYCBP, NAE1, NCAPD2, NDUFA13, NDUFA2, NEIL1, NEK6, NFE2L2, NFKBIA, NFYA, NMB, NTN1, NUDT21, NUDT6, NXT1, ODC1, OGFRL1, OTUD4, PARL, PBRM1, PCMT1, PCYT1A, PHACTR3, PIGV, PIK3CD, PLAAT4, PLCD1, PLEKHG5, PNN, POLR2J, PPARGC1B, PPIF, PSMD12, PTGFRN, PTPRG, RABGEF1, RAD23B, RAD50, RANGAP1, RAPGEF2, RAPGEF4, RASSF2, RB1, RBBP5, RBBP6, RBM14, RBMS1, RBPJ, RCN2, REV3L, RGS2, RHOB, RHOF, RMND1, ROGDI, RPS12, RPS27A, RPS7, RTRAF, SCARB2, SCG5, SEC61B, SEMA4B, SERPINA3, SHC3, SLC10A7, SLC25A46, SLC36A1, SLC40A1, SMARCA2, SMC4, SMPD2, SPP1, SRR, SSB, STARD7, STAT5B, STEAP3, STK35, STRAP, STT3B, TAF9B, TCIRG1, TGFB1I1, TGFB2, TIMMDC1, TIMP3, TOP2A, TOR1B, TPX2, TRAK1, TRIO, TRPC4AP, TSC22D3, TSPAN12, TSPAN3, TSPAN8, TUBA1A, TUBB4B, TXN, UBE2G2, UBL3, UBL4A, UBP1, VAMP2, VOPP1, VPS35, VRK3, WDFY2, WDR77, WFS1, WIZ, XPO7, XRCC1, ZBTB20, ZKSCAN3, ZNF273, ZNF675

Column: NIHMS882515-supplement-Supp_Table_4.xlsx-GSEA_Genesets_Analyzed-Unnamed_252
Caption: to annotate differentially enriched biological pathways (Fig. 2b, c, Extended Data Fig. 4, and **Supplementary Table 4a–f**)
Genes (239): ABCC4, ACVR1B, ACVR2B, AFG2B, AFG3L2, AKR7A2, ARL5A, ASAH1, ATP5MC1, ATP9B, B3GALT4, B9D2, BAX, BCL2L1, BCL2L11, BIRC5, C1QBP, CACFD1, CACYBP, CAP2, CASP9, CAV2, CBX5, CDC20, CDH3, CDK5RAP2, CENPK, CEP164, CERS1, CFAP20, CHPF2, CHST6, CLBA1, CLCN3, CNN2, CSRP2, CST3, CUX1, DEDD2, DFFA, DGAT2, DLG5, DOCK5, DRG1, DUSP2, E2F7, EID3, EIF4G1, ELOA, ENPP4, EPRS1, ERAP2, ERC1, ERCC3, ERMAP, ESS2, ETFA, ETS2, FAF1, FAM162A, FAM171B, FBXL5, FBXO9, FGD6, FGFR1, FKBP2, FLII, FOXO1, FOXO3, FYN, FZD2, GAB2, GALNT4, GCLC, GJC1, GPHN, GRN, GTF3C3, GULP1, H2AC13, H2AZ1, H3C12, HBEGF, HHAT, HIRA, HMGCS1, HMGN1, HOMER3, HOXA10, HSP90AA1, HSPA2, HSPA5, HSPA8, ID2, IFNGR2, IGFBP4, IGFBP7, IL12RB2, IMPACT, ING5, IPO5, IRAK1, IRF2BP2, IRF2BPL, JAG1, KARS1, KIAA1217, KIF1B, KIT, KLC1, KLHDC3, LAMTOR1, LAPTM5, LARP1, LDLR, MAF, MAGI1, MCL1, MCM2, MECOM, MED23, MRM3, MRPL10, MTMR6, MTRF1L, NCAPG, NDEL1, NDUFS5, NEK4, NFATC2, NIPSNAP3B, NOP56, NOTCH2, NQO1, NUP153, NUP85, OAS1, OAT, P2RX4, P4HA2, PABPC1, PARD3, PCBP2, PCCB, PDF, PHLDA1, PKIG, PLPP3, PNRC2, PODXL2, POLR1E, POLR2I, POLR2J, PPP1R10, PPP1R15B, PPP4R2, PRRC2B, PSMD13, PSTPIP2, PTPRS, QSOX1, RAB20, RAB5A, RACGAP1, RACK1, RADX, RARB, RARRES1, RDH11, RIDA, RNMT, RPL10, RPS13, RPS6KA3, RRM2, RUNX1, RYBP, SAC3D1, SAR1B, SCAP, SCIN, SCN1B, SEL1L3, SELENOW, SEMA3B, SEMA4B, SEMA6D, SERPINA5, SHOX2, SHTN1, SKIC8, SLC16A2, SLC2A10, SLC4A7, SMC2, SMIM7, SNAPC2, SNRNP27, SNX10, SPART, SQLE, SRSF2, SSPN, STX8, SULF2, SUPT16H, SYNCRIP, TAB1, TACC2, TCF12, TENT4A, TGFBRAP1, TMEM248, TMEM259, TMEM53, TMEM65, TMEM97, TNFSF10, TRAK1, TRIB1, TRIP12, TTC17, TXLNA, UBE4B, UPF3B, USO1, WLS, WWC3, YWHAB, ZBTB2, ZBTB43, ZCCHC14, ZFP36L2, ZNF250, ZNF436, ZNF573, ZNF580, ZNF787, ZYG11B

Column: NIHMS882515-supplement-Supp_Table_4.xlsx-GSEA_Genesets_Analyzed-Unnamed_253
Caption: to annotate differentially enriched biological pathways (Fig. 2b, c, Extended Data Fig. 4, and **Supplementary Table 4a–f**)
Genes (236): ACADM, ACSL3, ACTR10, ACTR2, AFF2, AGTRAP, ANXA11, AP2S1, APC, API5, ARHGEF16, ARRB1, ASPA, ATG4D, B4GALT1, BAD, BAG1, BAX, BCAT1, BCL6, BET1, BHLHE40, BIRC5, BLOC1S4, BMAL1, BTG2, C19orf44, CBLB, CCDC91, CCNF, CDCA7, CDK17, CDK19, CDV3, CENPK, CEP72, CEP95, CHST3, CIBAR1, CIP2A, CIPC, CLIP1, CLIP4, CLN8, CREB3L2, CRKL, CSRP1, CTPS1, CYB5D2, CYBB, CYFIP2, CYP27B1, DCUN1D1, DDX23, DHCR24, DHFR, DNAJA4, DPY30, DYNC1H1, EEF2K, EGR1, EHD1, EIF2S1, EIF4G1, ELOVL6, EML5, ERCC2, ERMARD, ERP44, ETV5, FAF1, FAM168B, FDPS, FGF2, FGFR4, FIRRM, FST, G3BP1, GALNT3, GCH1, GCLC, GEM, GFPT1, GGA1, GGH, GIMAP2, GLT8D1, GOLGA7, GPR52, GPX8, GRK5, GSE1, GTSE1, H3C10, HACD3, HIP1, HNRNPU, HPS5, ICAM1, ID1, IER2, IFIT1, IL6ST, IQSEC2, ISG15, KCNA2, KIF1C, KIF4A, KIN, KIT, KLF4, LAMP1, LDLRAD4, LIG3, LRRFIP1, LY6G5C, MAOA, MAPT, MCL1, MDM2, MED17, MFSD6, MRPL48, MTMR2, MYC, MYO1E, NACC2, NCAPG, NDEL1, NDUFA9, NDUFS4, NET1, NF2, NFATC3, NFE2L1, NID2, NPAT, NUAK1, NUSAP1, OCIAD2, OLIG1, PAFAH1B1, PAICS, PAK5, PCDH1, PDCD5, PEG10, PEX11G, PICALM, PIK3IP1, PITPNB, PML, PNPT1, POFUT2, POMGNT1, PPIA, PPIF, PPP1CB, PPP2R2C, PRC1, PRKDC, PTK2B, PTTG1, QSOX1, R3HDM1, RABEPK, RAMP1, RBBP8, RBM3, RBPMS, RCN1, REEP5, RFC3, RNF216, RNF217, RNF4, ROPN1L, RPS14, RRAS, RUNX2, S100A4, SAMD10, SDHAF1, SEC23A, SERPINB6, SERPINF1, SERTAD3, SF1, SGK1, SIN3B, SIPA1L3, SIRT2, SLC12A2, SLC26A11, SLC35B1, SNAPC4, SNRNP70, SNRPF, SNX10, SPARC, SRD5A1, SSPN, ST3GAL1, STARD4, STOM, STRN4, STS, STXBP4, SUPT5H, TAF1C, TBC1D12, TBC1D15, TBXAS1, TFAM, THAP10, TMBIM6, TMEM154, TMEM163, TOMM34, TOX, TPRG1L, TRAK1, TRIM16, TRIO, TRIP13, TTC3, TVP23B, TYMS, UBE2I, UBE2Q1, UBXN1, USP5, WNK2, WWP1, ZNF354A, ZNF611
